Gene lists read by software from the paper's tables and supplementary files (Rummagene). Names were converted to human gene symbols, whatever the organism studied; row order is not kept.

Genes (27): TM7SF2 TBL1X PMVK LSS CYP51A1 FDPS SEC24D MVK HMGCR SQLE IDI1 INSIG1 SC5D FDFT1 DHCR24 ACACA MVD MSMO1 SREBF2 HMGCS1 FASN NSDHL HSD17B7 DHCR7 HELZ2 EBP ELOVL6
Column: media-3.xlsx-Sheet1-Unnamed_1
Caption: identified lists of core enrichment genes primary responsible for the identification of cholesterol-related pathways (**Table S3**)

Genes (24): LSS GPAM NSDHL MVK TM7SF2 INSIG1 FDPS TBL1X ELOVL6 FASN PMVK MVD CYP51A1 SC5D HMGCS1 MSMO1 SREBF1 IDI1 DHCR24 PPARA SQLE DHCR7 HMGCR SEC24D
Column: media-3.xlsx-Sheet1-Unnamed_2
Caption: identified lists of core enrichment genes primary responsible for the identification of cholesterol-related pathways (**Table S3**)

Genes (27): TBL1X SEC24D NCOA6 MSMO1 SQLE SCAP SREBF2 MVD PPARA KPNB1 SC5D MTF1 FDFT1 IDI1 LSS HSD17B7 NCOA2 DHCR24 DHCR7 PMVK HELZ2 NCOA1 FDPS MVK CYP51A1 HMGCS1 HMGCR
Column: media-3.xlsx-Sheet1-Unnamed_3
Caption: identified lists of core enrichment genes primary responsible for the identification of cholesterol-related pathways (**Table S3**)

Paper: PMC10705403
